Gene lists read by software from the paper's tables and supplementary files (Rummagene). Names were converted to human gene symbols, whatever the organism studied; row order is not kept.

Genes (26): ALKBH5 CBLL1 ELAVL1 FMR1 FTO HNRNPA2B1 HNRNPC IGF2BP1 IGFBP1 IGFBP2 IGFBP3 LRPPRC METTL14 METTL16 METTL3 RBM15 RBM15B RBMX VIRMA WTAP YTHDC1 YTHDC2 YTHDF1 YTHDF2 YTHDF3 ZC3H13
Column: 12935_2026_4192_MOESM1_ESM.docx-0-M6A_regulatory_genes

Genes (9): AKT1 BAX BCL2 CDK2 EIF2AK3 MAP1LC3B MAPK8 METTL14 YTHDF3
Column: 12935_2026_4192_MOESM1_ESM.docx-3-β-actin

Paper: PMC12879320
